Source: Rummagene, which extracts columns of genes from supplementary tables. Genes are given as human symbols even where the study used another organism, and not in the table's order.

Genes (7): CYP2C9, HSD3B7, PRSS53, SETD1A, STX4, VKORC1, ZNF668
Column: CTS-15-558-s001.docx-0-Gene
Caption: VKORC1 rs9934438 (β = −0.16, p = 2.1 × 10−12; Table 2 and Figure **S1**)  Supplementary Material  Click here for additional data file

Paper: PMC8841446
